Paper: PMC6917897 (part 3 of 3)
Gene lists read by software from the paper's tables and supplementary files (Rummagene). Names were converted to human gene symbols, whatever the organism studied; row order is not kept.

Column: sup_enu-eN-NWR-0283-19-s07.xlsx-Memory_genes-Subcortex-specific
Genes (710): AAAS, AAK1, ABCF1, ABCG1, ABHD6, ABR, ACSBG1, ACSL4, ACTR2, ADA, ADORA2B, ADRA1A, ADRA2A, AFG3L2, AFMID, AGT, ALDH1L1, ALDH4A1, ALDH5A1, ALDH6A1, ALS2, AMDHD1, AMPD3, AMPH, ANK1, AP1AR, AP1G1, AP2A1, AP2A2, AP2M1, AP3B2, AP3M1, AP3S1, APBA1, APBA2, APC, APOC1, APP, ARC, ARF4, ARL6, ARRB2, ARX, ASRGL1, ATAD1, ATCAY, ATG16L2, ATG3, ATG4C, ATL1, ATM, ATP1A3, ATXN10, BAIAP3, BBS4, BBS7, BCL11B, BCL9, BDNF, BICD2, BMP6, BNIP1, BOK, BRAF, BRSK1, BRSK2, BSN, BTBD3, BTBD9, C1QL3, C2CD4A, C2CD4C, C2CD4D, CA7, CACNA1E, CACNA1H, CACNA1I, CACNB1, CACNB3, CACNG3, CACNG8, CADPS, CADPS2, CALU, CAMK1, CAMK2A, CAMK2B, CAMSAP2, CAMSAP3, CANX, CARNS1, CASC3, CASP3, CAT, CCK, CD9, CDH2, CDH4, CDK5R1, CDK6, CDON, CECR2, CELF4, CELSR2, CELSR3, CHCHD3, CHL1, CHMP7, CHN1, CHRM1, CHRM2, CHRM3, CHRNA7, CHRNB2, CLDN11, CLSTN1, CLSTN2, CLSTN3, CLTB, CNOT2, CNOT6, CNP, CNR1, CNTN1, CNTN2, CNTNAP1, COMT, CPEB3, CPLX2, CPNE6, CRHBP, CRK, CRMP1, CRPPA, CSNK1D, CSPG5, CTNNA2, CXCR4, DAB1, DAB2IP, DAPK1, DBN1, DCLK1, DCLK2, DCP1A, DCPS, DCTPP1, DDX3Y, DEAF1, DENND1A, DIS3, DLG3, DLGAP1, DLGAP2, DLL1, DNAJC5, DNAJC6, DNASE2, DNER, DNM1, DOC2A, DOC2B, DPYSL4, DROSHA, DSCAM, DSCAML1, DTNA, DUSP10, DUT, DYNC1I1, EDC3, EEA1, EFNA3, EFNA4, EFNB1, EGR2, EGR3, EHD3, EIF1, EIF2AK4, EIF2B4, EIF2B5, EIF2D, EIF2S2, EIF3A, EIF3D, EIF3E, EIF3F, EIF3G, EIF3H, EIF3J, EIF3L, EIF4A2, EIF4B, EIF4E2, EIF4H, EIF6, EMX1, ENPP1, ENPP4, EPG5, EPHA4, EPHA5, EPHA6, EPHA7, EPHB2, EPHX2, EPS15, ERBB3, ERN1, ESPL1, ETV5, EXOC2, EXOC3L1, EXOC4, EXOC6, EXOC6B, EXOSC8, EXT1, FA2H, FARP1, FBXO45, FGF1, FLOT1, FLOT2, FLRT2, FLRT3, GABBR2, GABRA2, GABRA3, GABRG2, GAL3ST1, GALT, GDAP1, GIT1, GLRB, GLS, GNA15, GNAI1, GNAI3, GOSR2, GPM6A, GPM6B, GPR176, GPRASP3, GPRIN1, GRB2, GRIA2, GRIA3, GRIK2, GRIK4, GRIK5, GRIN1, GRIN2A, GRIN2B, GRIP1, GRM5, GRM7, GSK3A, GSK3B, GSTP1, GSTZ1, H1-0, HDAC11, HERC1, HOMER1, HOMER2, HOMER3, HPRT1, HRH1, HSD17B14, HSD17B6, HTR1A, HTR2A, HTR3B, HTR4, HTT, ICMT, IGF1, IGSF9, IL13RA2, ILK, ISG20, ISL1, ITPKA, JAM3, JPH3, JPH4, KCNB1, KCNC4, KCNH1, KCNJ10, KCNMB2, KCNMB4, KCNN1, KCNQ2, KCNQ5, KIDINS220, KIF3A, KIF3B, KIF3C, KIFAP3, KLF15, KLF7, KLK6, L1CAM, LAMA2, LAMB2, LDLRAP1, LEF1, LGI1, LHX2, LHX3, LHX6, LIF, LIN7A, LIN7C, LINGO1, LRFN2, LRFN3, LRFN4, LRFN5, LRP8, LRRC4, LRRC4B, LRRN2, LSM2, LSM5, LSM6, LSM7, LTBP4, LYN, LZTS1, MAGOH, MAL, MAP1B, MAP1S, MAP2K3, MAP6, MAPK8IP2, MAPK8IP3, MAPK9, MARK2, MBP, METRN, MINK1, MLH1, MLYCD, MSTO1, MTAP, MTIF2, MTMR2, MTPAP, MUTYH, MXRA8, MYH9, MYO1C, MYOD1, NAPA, NCAM1, NCK2, NDN, NDRG1, NEIL1, NETO1, NETO2, NEUROD1, NEUROD2, NFATC4, NFIB, NKD2, NKX2-2, NKX6-1, NKX6-2, NLGN2, NLGN3, NLGN4Y, NPTN, NPTX1, NPTX2, NPY2R, NR1D1, NR2E1, NRGN, NRXN1, NT5C, NT5E, NT5M, NTHL1, NTNG2, NTRK3, NUDT12, NUDT16, NUDT5, NUMB, NUMBL, NUP107, NUP133, NUP160, NUP188, NUP210, NUP43, OGDH, OLIG1, OLIG2, OPA1, OPHN1, P2RX2, PACS2, PACSIN1, PAFAH1B1, PALS1, PAN2, PARD3, PCBD1, PCBP2, PCDH8, PCDHB2, PCLO, PDE10A, PDE11A, PDE1B, PDE3A, PDE7B, PDE8A, PDE9A, PDYN, PER2, PHGDH, PIBF1, PICK1, PIP5K1C, PLCB1, PLEKHO1, PLK2, PLLP, PLP1, PLXNA1, PLXNA2, PLXNA3, PLXNA4, PLXNC1, PMP22, PNP, PNPT1, POLR2G, POM121, POMZP3, PON3, POU3F2, PPARGC1A, PPFIA3, PPP1R9B, PPP2R2A, PPP3CA, PPP3CB, PRKAA1, PRKACA, PRKCE, PRPF18, PRTFDC1, PRX, PSRC1, PTK2B, PTPRA, PTPRN, PTPRN2, PTPRO, PTPRS, QDPR, QKI, QPRT, RAB11A, RAB11FIP2, RAB15, RAB1B, RAB27B, RAB35, RAB3A, RAB3B, RAB3D, RAB5A, RAB6A, RAB6B, RAB7A, RAB8A, RAB8B, RAB9B, RABGEF1, RAN, RANBP9, RAPGEF2, RAPGEF4, RAPH1, RAPSN, RASA1, RASGRF1, RBFOX2, RERE, RGS14, RHOT1, RIMS1, RIMS4, RIN1, RNH1, ROCK2, RPH3AL, RPL10, RPL11, RPL13, RPL13A, RPL14, RPL17, RPL18, RPL18A, RPL3, RPL36A, RPL37A, RPL38, RPL5, RPL7, RPL7A, RPL8, RPL9, RPS11, RPS15, RPS16, RPS19, RPS28, RPS3, RPS5, RPS7, RPS8, RPSA, RTN3, RTN4R, RTN4RL1, RTN4RL2, RTP4, RXRA, RYR1, S100B, SCAMP5, SCFD2, SCYL2, SDAD1, SDCBP, SEC23IP, SEH1L, SEMA4F, SEMA5B, SERINC5, SH3GL2, SH3TC2, SHANK2, SHANK3, SHC3, SHISA6, SHISA7, SHROOM2, SIPA1L1, SIRT2, SKI, SLC17A7, SLC4A10, SLC8A2, SLC9A6, SLIT2, SLITRK1, SLITRK3, SLITRK4, SLITRK5, SMAP1, SMG1, SMG5, SMPD3, SMYD3, SNAP25, SNAP29, SNCA, SNPH, SNX19, SNX2, SNX4, SOD1, SORT1, SOX10, SOX11, SOX2, SOX8, SPAST, SPICE1, SPINK8, SPRY1, SPRY2, SPTBN5, SREBF1, SRF, SRGAP2, SRP68, SSR2, SST, SSTR1, SSTR2, STAT3, STMN3, STX12, STX1A, STX1B, STX3, STX6, STX7, STXBP1, SYN1, SYN2, SYNGAP1, SYNGR1, SYNJ1, SYP, SYT1, SYT11, SYT12, SYT14, SYT17, SYT3, SYT4, SYT5, SYT7, SYTL2, SYTL5, TACR2, TBC1D10A, TBC1D10B, TBC1D14, TBC1D17, TBC1D24, TBC1D5, TECPR1, TENT2, TET2, TGFB2, TMEM106B, TMOD2, TNF, TNR, TOR1A, TPR, TRAM1, TRAM1L1, TRAPPC5, TRAPPC6B, TRAPPC9, TSC1, TSPAN2, TUT4, UBE2B, UBE2Q1, UBQLN2, UCHL1, UGT8, UHMK1, UHRF2, UNC13A, UNC13B, UNC5A, UNC5D, UPF3A, UPF3B, UPP1, USP14, USP33, USP46, USP9X, VAMP2, VAMP4, VCPIP1, VDAC1, VIP, VPS11, VPS13A, VPS26B, VPS33A, VPS33B, VPS35, VPS39, VPS41, VPS8, VTI1A, WASL, WDR43, WDR5, WIPI2, WNT10B, XK, XRN1, YKT6, YWHAG, YWHAH, YWHAZ, ZC3H12A, ZFP36L1, ZFP36L2, ZFYVE27, ZHX2, ZNF219, ZNF24, ZNF280A, ZNF280B, ZNF335, ZNF396

Column: sup_enu-eN-NWR-0283-19-s07.xlsx-Motor_genes-All_subcortex_genes
Genes (713): AAK1, ABAT, ABLIM3, ACHE, ACO2, ACSL4, ACVR2A, ADAM10, ADAM15, ADAM9, ADAMTS1, ADCYAP1, ADCYAP1R1, ADNP, ADRA2A, ADRA2C, ADRB1, AFF2, AHI1, AKAP5, AKT2, ALAD, ALAS1, ALDH5A1, AMIGO2, AMIGO3, ANP32E, APBA1, ARC, ARF1, ARF4, ARK2C, ARL6, ASIP, ATAD1, ATP6V1D, ATP8A2, ATXN10, AUTS2, AVP, AXIN2, B9D1, B9D2, BAIAP2, BAIAP3, BBS12, BBS4, BBS7, BCAN, BCAR1, BCL9L, BDH2, BDNF, BLOC1S1, BMPR1B, BOK, BRAF, BSN, BST2, BTBD9, C1QL3, C2CD4C, CA7, CACNA1B, CACNA1E, CACNA1H, CACNB1, CACNB2, CACNB3, CACNB4, CACNG3, CACNG4, CACNG8, CADPS2, CALB1, CAMK1, CAMK1D, CAMK2A, CAMK2B, CAMK4, CANX, CAPRIN2, CARM1, CASK, CAT, CBLN2, CCDC66, CCK, CCKBR, CCN2, CCNO, CD47, CD9, CDC42, CDH2, CDK5, CDK5R1, CDK5R2, CDKL5, CDKN2C, CEACAM1, CEBPB, CELF4, CELSR3, CENPK, CENPM, CENPO, CENPT, CENPV, CENPW, CEP290, CFL1, CHAF1B, CHCHD5, CHD5, CHL1, CHN1, CHRM2, CHRM3, CHRNA3, CHRNA7, CLDN11, CLSTN2, CNGB1, CNIH2, CNIH3, CNP, CNR1, CNR2, CNTN2, COL16A1, COL25A1, COLQ, CORT, COX15, COX19, CPE, CPEB3, CPLX2, CPNE6, CPOX, CRB1, CRH, CRIPT, CSPG5, CUL7, CX3CL1, DAB2, DAGLB, DAPK1, DBN1, DCLK1, DCX, DDC, DEAF1, DENND1A, DGKA, DGKB, DGKH, DHTKD1, DICER1, DLD, DLG3, DLG4, DLGAP1, DLGAP2, DLST, DNAAF11, DNAAF19, DNAAF2, DNAH5, DNAH7, DNAJC5, DOC2A, DOC2B, DOCK1, DPCD, DRD1, DRD2, DST, DTNA, DUSP10, DYNC2H1, DYNC2LI1, DYNLL1, DYNLRB1, DZIP1, ECEL1, EEF2K, EFNA5, EFNB3, EGR3, EIF2AK4, EIF2B1, EIF2B2, EIF2B4, EMX1, EMX2, EPHA4, EPHB1, EXOC3L1, FA2H, FAM161A, FARP1, FBXL20, FBXO31, FECH, FEZF2, FGF12, FGF13, FGF14, FGR, FH, FKBP1B, FLOT2, FLRT2, FLRT3, FNBP1L, FOXA2, FOXB1, FRMPD4, FSTL4, FUT8, FYN, GABBR1, GABRA2, GABRA3, GABRA4, GABRA5, GABRB3, GABRD, GABRG1, GABRG2, GAD1, GAL3ST1, GALR3, GAP43, GCHFR, GLRA2, GLRA3, GLS, GNAQ, GNB1, GPR176, GPR52, GPRASP3, GRIA1, GRIA2, GRIA3, GRID2, GRIK2, GRIK5, GRIN2B, GRIN3A, GRIP1, GRM2, GRM5, GRM7, GRN, GSK3B, GSN, H3C4, H3C7, H4C11, H4C12, H4C13, H4C16, H4C2, H4C3, H4C4, H4C5, H4C8, H4C9, HAND2, HCK, HCN1, HCRT, HCRTR1, HDAC11, HES5, HEXB, HFE, HLA-A, HLA-B, HLA-C, HLA-E, HLA-F, HLA-G, HMBS, HMGCR, HMOX1, HMOX2, HOMER1, HPRT1, HRH1, HTR1A, HTR1F, HTR2A, HTR2C, HTR4, HTR7, HTT, IDH2, IDH3B, IDH3G, IFI27, IFI35, IFIT2, IFITM1, IFITM2, IFITM3, IFNAR2, IFT122, IFT140, IFT20, IFT52, IFT70A, IFT74, IFT81, IGSF9, ILDR2, ILK, IP6K2, IQUB, IRF2, IRF3, IRF7, IRF9, ISG20, ISL1, ITGA1, ITGA2, ITGA3, ITGA5, ITGA6, ITGAE, ITGAM, ITGAV, ITGAX, ITGB1, ITGB1BP1, ITGB2, ITGB5, ITPKA, JAM3, JPH3, JPH4, KCNB1, KCND2, KCNIP2, KCNJ10, KCNQ5, KIAA0319, KISS1R, KLHL1, KLK14, KLK6, KLK8, KRAS, LAMA2, LGI1, LHX2, LHX8, LIN7A, LIN7B, LIN7C, LINGO2, LPAR1, LRFN4, LRFN5, LRP1, LRP11, LRP8, LRRC24, LRRC4B, LRRK2, LRRN3, LRRTM1, LRRTM2, LRRTM3, LSAMP, LTBP4, LZTS1, MAFG, MAL, MAP2, MAP6, MAPK1, MAPK8IP2, MARCKS, MBD5, MBP, MDK, MED12, MEF2C, MINK1, MIS18BP1, MRAP2, MTFR1, MTMR2, MX1, MX2, MYH9, NAAA, NBN, NCAM1, NCDN, NCOA2, NDRG1, NDUFV1, NEDD4, NEGR1, NETO1, NETO2, NEUROD2, NEUROG3, NFATC4, NGEF, NKX2-2, NKX6-1, NKX6-2, NLGN1, NLGN2, NLGN4X, NLGN4Y, NME5, NOS1, NPAS1, NPFFR2, NPHP1, NPTN, NPTX1, NPTX2, NPY, NPY1R, NPY2R, NPY5R, NR2E1, NR4A2, NR4A3, NRCAM, NRP1, NRXN1, NRXN3, NTRK2, NTRK3, NTSR1, NUMBL, OAS3, OCRL, OLFM3, OLIG1, OLIG2, OPA1, OPHN1, OPRK1, OPRL1, OPRM1, OTOF, OXA1L, OXT, P2RY1, PACSIN1, PAK3, PAK4, PALM, PARD3, PAX6, PCDH8, PCDHB11, PCDHB14, PCDHB5, PCLO, PCSK1N, PDE1B, PDE7B, PDHB, PDLIM5, PDSS1, PDYN, PENK, PER2, PFN2, PGAP1, PIBF1, PIK3CB, PJA2, PLB1, PLCB1, PLK2, PLLP, PLP1, PLXNA1, PLXNA2, PLXNA3, PLXNA4, PLXNC1, PMP22, PMPCB, POMZP3, PPFIA2, PPFIA3, PPP1R9A, PPP1R9B, PPP3CA, PPP3CB, PRAM1, PRKACA, PRKAR1B, PRKAR2B, PRKCE, PRKCG, PRKCI, PRKG1, PRLHR, PRX, PSMB8, PTEN, PTGER4, PTK2, PTK2B, PTN, PTPN5, PTPRF, PTPRN, PTPRN2, PUM1, PYGO1, PYGO2, QKI, RAB11FIP2, RAB21, RAB23, RAB3A, RAB3GAP1, RAP2A, RAPGEF4, RAPSN, RBBP5, RBFOX2, RELN, RERE, RETN, RFX3, RGS14, RIC3, RIMS1, RIMS2, RIMS3, RIMS4, RIN1, RIT2, RNF180, ROPN1L, RPGRIP1L, RPH3A, RSF1, RSPH1, RSPH9, RUVBL1, SARM1, SCN9A, SCYL2, SDC2, SDHA, SDHB, SDHC, SDK1, SEMA3A, SEMA4F, SEMA7A, SERINC5, SERPINE2, SEZ6, SH3TC2, SHANK1, SHANK2, SHANK3, SHC3, SHISA7, SHISA9, SIPA1L1, SIRT2, SIX3, SLC11A2, SLC12A5, SLC17A7, SLC18A2, SLC1A1, SLC1A4, SLC1A6, SLC30A1, SLC4A10, SLC8A2, SLC9A6, SLIT1, SLIT2, SLITRK2, SLITRK3, SLITRK4, SLITRK5, SLITRK6, SMAP1, SMPD3, SNAP25, SNAP47, SNAP91, SNCA, SNCAIP, SNX19, SORCS1, SORCS3, SOX10, SOX8, SP100, SPA17, SPEF2, SPTBN2, SPTBN4, SRF, SST, SSTR1, SSTR2, SSTR3, SSX2IP, STAR, STAT2, STK36, STON2, STRA6, STX1A, STX1B, STXBP1, SUCLA2, SUCLG1, SUCLG2, SULF1, SURF1, SYK, SYN1, SYN2, SYNGAP1, SYNJ1, SYT1, SYT10, SYT11, SYT14, SYT16, SYT17, SYT4, SYT5, SYT6, SYT7, SYTL5, TAC1, TAC3, TC2N, TCTN1, TCTN2, TERF2IP, TERT, TH, THBS1, THRA, THRB, THY1, TIAM1, TMEM106B, TMEM107, TMEM17, TMEM67, TMOD2, TOPORS, TOR1A, TRH, TRIM56, TRIM9, TSPO, TTC21B, TTC8, TYK2, UBE2B, UBE2Q1, UBE2V2, UBQLN2, UCHL1, UCN, UGT8, UNC13A, UNC13C, UQCR10, UQCRC1, UQCRC2, UQCRH, USP14, VAMP2, VAV3, VDAC1, VGF, VIP, VIPR1, WASL, WDR19, WDR35, WNT2B, WNT7B, XAF1, YWHAG, YWHAH, ZMYND10, ZNF24, ZNF488, ZYX

Column: sup_enu-eN-NWR-0283-19-s07.xlsx-Motor_genes-Cortex-subcortex_overlap
Genes (54): ACHE, ACO2, ALAS1, BDH2, CACNB4, CNP, CNTN2, DLD, DLST, DST, EIF2B1, EIF2B2, FA2H, FH, GAL3ST1, GLS, GSK3B, HCN1, HMBS, HMOX1, HMOX2, IDH3B, IDH3G, IFI27, ITGA2, ITGAV, ITGB1, KCNQ5, KLK6, MRAP2, MTFR1, MTMR2, NDUFV1, OXA1L, PDHB, PLP1, PMPCB, QKI, SDHA, SDHB, SDHC, SLC12A5, SLC18A2, STAR, STRA6, SUCLA2, SUCLG1, SYNJ1, TH, TSPO, UGT8, UQCR10, UQCRC1, UQCRC2

Column: sup_enu-eN-NWR-0283-19-s07.xlsx-Motor_genes-Cortex-specific
Genes (647): AACS, AATF, ABCA7, ABCB6, ABCB7, ABCC9, ABCD4, ABCG2, ABHD10, ABHD12, ABHD3, ABHD6, ACAA2, ACADM, ACE, ACER3, ACO1, ACOT13, ACOT9, ACP3, ACSL1, ACSL6, ACSS2, ADAMTS2, ADCY3, ADCY4, ADCY9, ADM, ADPGK, ADSS1, AFMID, AGA, AGXT, AHCY, AHCYL1, AHCYL2, AIFM1, AK1, AK2, AKR1B1, AKR1C1, AKR1C3, AKR1C4, ALAS2, ALDH1A1, ALDH1A3, ALDH3B1, ALDOC, ALOXE3, AMACR, AMDHD1, AMN, AMPD3, ANXA5, AOPEP, APH1A, APIP, APOA1, ARV1, ASPRV1, ATF4, ATG4A, ATG4D, ATIC, ATP1A1, ATP1A3, ATP1A4, ATP1B1, ATP1B3, ATP2B2, ATP6AP2, ATP6V0B, ATP6V0D1, ATP6V0E1, ATP6V0E2, ATP6V1A, ATP6V1E2, ATP6V1F, ATP6V1G2, B2M, BACE2, BCAT1, BCKDHA, BCL2L10, BCO2, BID, BLVRA, BPGM, BPNT2, BRCA1, CALM2, CAPN1, CAPN2, CARNS1, CASP2, CASP7, CBR1, CBR4, CCT8L2, CD320, CDA, CDC50A, CDKN1B, CDS1, CEND1, CERS2, CERT1, CH25H, CHAT, CHCHD10, CHCHD4, CHD7, CHKA, CHST12, CHST15, CHST8, CIAO1, CIAO2A, CIAO2B, CIAPIN1, CLN3, CMPK1, CMPK2, COASY, COMMD3, COMMD9, COQ3, COQ5, COQ6, COX10, COX11, COX17, COX4I2, COX5A, COX5B, COX6A1, COX6B1, COX6B2, COX6C, COX7A1, COX7A2, COX7B, COX7C, COX8A, COX8C, COXFA4, CPM, CPT1A, CPXM2, CPZ, CRADD, CTH, CTNS, CTRB1, CTRC, CTSZ, CYB5R2, CYB5R4, CYC1, CYCS, CYP11B1, CYP17A1, CYP1A2, CYP27A1, CYP51A1, DCXR, DERA, DGAT1, DHCR24, DHCR7, DHFR, DIABLO, DLAT, DLC1, DNAJA3, DNMT3A, DPAGT1, DTYMK, ECSIT, EDNRA, EGLN3, ELOVL1, ELOVL2, ELOVL4, ELOVL5, ELOVL6, ELOVL7, EMB, ENO2, ENO3, ENOPH1, ENPP2, ENPP4, ENPP6, ENTPD2, ENTPD3, ENTPD4, F2R, FABP5, FADD, FAM162A, FAR2, FASTKD1, FASTKD2, FASTKD4, FASTKD5, FDX1, FGF7, FGF9, FGFR2, FHIT, FLAD1, FLT1, FOLH1, FOXC2, FOXF1, FOXRED1, FTHL17, FUCA2, FXN, FZD4, G6PC3, GAA, GANC, GAPDH, GART, GAS6, GBA2, GBE1, GCLM, GCSH, GDE1, GGPS1, GGT5, GGTA1, GGTLC2, GLB1, GLDC, GLO1, GLRB, GLRX, GLS2, GLYCTK, GMPR, GMPR2, GMPS, GNAS, GNPTG, GOT1, GOT2, GPCPD1, GPD1, GRHPR, GSTO1, GUCA2B, GUCY1A2, GYG1, GYS1, GZMB, H6PD, HAGH, HCN2, HCN4, HDDC3, HIF1A, HLCS, HMGCS2, HPN, HSD17B12, HSD17B4, HSPA1A, HSPA8, HSPD1, HSPE1, HTRA2, HVCN1, IDE, IDH1, IDH3A, IDI1, IFT172, IFT57, IL6ST, IMPA1, IMPDH1, INA, INHBA, INPP5A, INPP5E, INPP5F, INPP5J, INPP5K, INSIG1, INSIG2, IP6K3, IPPK, ISCA1, ISCA2, ISCU, ITGA7, ITGA8, ITM2A, ITM2B, ITPA, JAK3, KARS1, KCNA1, KCNA2, KCNA3, KCNAB1, KCNAB2, KCNAB3, KCNC1, KCNC2, KCNC3, KCNC4, KCNH6, KCNH8, KCNJ11, KCNJ14, KCNJ3, KCNJ8, KCNK15, KCNK5, KCNK7, KCNS1, KCNS3, KDM3A, KEAP1, KGD4, KLF9, KMO, KRT3, KYNU, LBR, LCTL, LDHB, LDHC, LDLRAP1, LHB, LIAS, LIPC, LMO2, LPIN3, LRP5, LSS, MADCAM1, MAPDA, MAT2A, MAT2B, MCCC1, MCEE, MDH1, MDH2, METAP2, MGLL, MGST2, MLYCD, MMACHC, MMS19, MOCS1, MOGAT1, MOGAT2, MPDU1, MPP1, MRI1, MTHFD1, MTHFD2, MUL1, MVK, MYC, MYO5A, MYOF, NAALAD2, NAGS, NANS, NCSTN, NDUFA10, NDUFA12, NDUFA6, NDUFA7, NDUFA8, NDUFA9, NDUFAB1, NDUFAF2, NDUFAF3, NDUFAF4, NDUFB11, NDUFB4, NDUFB5, NDUFB6, NDUFB9, NDUFC1, NDUFS1, NDUFS2, NDUFS3, NDUFS4, NDUFS7, NDUFS8, NDUFV2, NDUFV3, NEFH, NEFL, NEFM, NEO1, NFASC, NFE2L1, NFS1, NKX3-1, NME1, NPC1, NPC1L1, NPC2, NPPB, NSF, NUBP1, NUBP2, NUDT1, NUDT12, NUDT16, NUDT5, NUDT7, NUDT9, OAT, OGDH, OGDHL, OLA1, OXSM, PARK7, PARP1, PARVA, PAWR, PC, PCCA, PCDH12, PCSK1, PCSK2, PCSK6, PCSK9, PCYT1B, PDCD6, PDCL, PDE11A, PDE4A, PDHA1, PDHX, PDSS2, PDXK, PECR, PEMT, PERP, PFKM, PFKP, PGAM1, PGAM4, PGD, PGK1, PGM1, PGP, PHKA2, PHKB, PHOSPHO1, PINK1, PITRM1, PLAT, PLEKHA8, PLOD1, PMAIP1, PMPCA, PNKD, PNKP, PNPO, PPARD, PPARGC1A, PPCDC, PPP1CB, PPP1CC, PPP1R3B, PPP1R3C, PPP1R3D, PPT1, PPT2, PRDX5, PRKAB1, PRKAB2, PRKAG2, PRKCB, PRPH, PRPSAP1, PTGDS, PTX3, PYCR2, QDPR, RAMP2, RBKS, RBP1, RDH11, RELA, RET, REXO2, RGN, RHBDL2, RHBDL3, RHOQ, RRM2B, S100A8, SAMD8, SCARA5, SCN1A, SCN1B, SCN2B, SCN4B, SCN8A, SDHAF2, SDHD, SEC14L1, SERPINH1, SFXN1, SFXN4, SGK2, SGMS1, SHMT2, SLC12A2, SLC13A3, SLC16A1, SLC16A3, SLC16A6, SLC16A7, SLC17A4, SLC19A2, SLC19A3, SLC1A5, SLC1A7, SLC20A2, SLC22A5, SLC24A2, SLC25A11, SLC25A12, SLC25A13, SLC25A15, SLC25A17, SLC25A25, SLC25A3, SLC25A32, SLC25A37, SLC25A39, SLC25A4, SLC27A1, SLC2A1, SLC2A6, SLC31A1, SLC32A1, SLC33A2, SLC34A3, SLC35A4, SLC36A1, SLC38A1, SLC38A10, SLC38A2, SLC38A5, SLC3A2, SLC44A1, SLC46A1, SLC47A1, SLC48A1, SLC4A8, SLC4A9, SLC5A10, SLC5A11, SLC5A2, SLC5A6, SLC6A19, SLC6A8, SLC7A1, SLC7A10, SLC7A14, SLC7A5, SLC7A6, SLC7A8, SLC8A1, SLC9A1, SLC9A5, SLC9A9, SLC9D1, SMPDL3A, SOD1, SORL1, SPCS1, SPCS2, SPHK1, SPHK2, SPPL2B, SPR, SPTSSB, SQLE, SRD5A1, ST3GAL1, ST3GAL2, ST3GAL5, ST3GAL6, ST6GALNAC1, ST8SIA1, ST8SIA5, STEAP2, STOML2, SYNJ2, TAF7, TAL1, TALDO1, TCHH, TCN2, TECR, TESC, TF, TFAM, TFRC, TIMMDC1, TINF2, TK2, TKT, TLCD3B, TMEM14C, TMEM175, TMEM204, TMEM59, TMLHE, TMPRSS2, TNF, TPI1, TRADD, TRPM2, TRPM4, TYSND1, UBIAD1, UCK2, UCN2, UGP2, UPP1, UQCRB, UQCRFS1, UQCRHL, UQCRQ, VEGFA, VEGFC, VKORC1, ZIC1, ZMPSTE24

Column: sup_enu-eN-NWR-0283-19-s07.xlsx-Motor_genes-Subcortex-specific
Genes (659): AAK1, ABAT, ABLIM3, ACSL4, ACVR2A, ADAM10, ADAM15, ADAM9, ADAMTS1, ADCYAP1, ADCYAP1R1, ADNP, ADRA2A, ADRA2C, ADRB1, AFF2, AHI1, AKAP5, AKT2, ALAD, ALDH5A1, AMIGO2, AMIGO3, ANP32E, APBA1, ARC, ARF1, ARF4, ARK2C, ARL6, ASIP, ATAD1, ATP6V1D, ATP8A2, ATXN10, AUTS2, AVP, AXIN2, B9D1, B9D2, BAIAP2, BAIAP3, BBS12, BBS4, BBS7, BCAN, BCAR1, BCL9L, BDNF, BLOC1S1, BMPR1B, BOK, BRAF, BSN, BST2, BTBD9, C1QL3, C2CD4C, CA7, CACNA1B, CACNA1E, CACNA1H, CACNB1, CACNB2, CACNB3, CACNG3, CACNG4, CACNG8, CADPS2, CALB1, CAMK1, CAMK1D, CAMK2A, CAMK2B, CAMK4, CANX, CAPRIN2, CARM1, CASK, CAT, CBLN2, CCDC66, CCK, CCKBR, CCN2, CCNO, CD47, CD9, CDC42, CDH2, CDK5, CDK5R1, CDK5R2, CDKL5, CDKN2C, CEACAM1, CEBPB, CELF4, CELSR3, CENPK, CENPM, CENPO, CENPT, CENPV, CENPW, CEP290, CFL1, CHAF1B, CHCHD5, CHD5, CHL1, CHN1, CHRM2, CHRM3, CHRNA3, CHRNA7, CLDN11, CLSTN2, CNGB1, CNIH2, CNIH3, CNR1, CNR2, COL16A1, COL25A1, COLQ, CORT, COX15, COX19, CPE, CPEB3, CPLX2, CPNE6, CPOX, CRB1, CRH, CRIPT, CSPG5, CUL7, CX3CL1, DAB2, DAGLB, DAPK1, DBN1, DCLK1, DCX, DDC, DEAF1, DENND1A, DGKA, DGKB, DGKH, DHTKD1, DICER1, DLG3, DLG4, DLGAP1, DLGAP2, DNAAF11, DNAAF19, DNAAF2, DNAH5, DNAH7, DNAJC5, DOC2A, DOC2B, DOCK1, DPCD, DRD1, DRD2, DTNA, DUSP10, DYNC2H1, DYNC2LI1, DYNLL1, DYNLRB1, DZIP1, ECEL1, EEF2K, EFNA5, EFNB3, EGR3, EIF2AK4, EIF2B4, EMX1, EMX2, EPHA4, EPHB1, EXOC3L1, FAM161A, FARP1, FBXL20, FBXO31, FECH, FEZF2, FGF12, FGF13, FGF14, FGR, FKBP1B, FLOT2, FLRT2, FLRT3, FNBP1L, FOXA2, FOXB1, FRMPD4, FSTL4, FUT8, FYN, GABBR1, GABRA2, GABRA3, GABRA4, GABRA5, GABRB3, GABRD, GABRG1, GABRG2, GAD1, GALR3, GAP43, GCHFR, GLRA2, GLRA3, GNAQ, GNB1, GPR176, GPR52, GPRASP3, GRIA1, GRIA2, GRIA3, GRID2, GRIK2, GRIK5, GRIN2B, GRIN3A, GRIP1, GRM2, GRM5, GRM7, GRN, GSN, H3C4, H3C7, H4C11, H4C12, H4C13, H4C16, H4C2, H4C3, H4C4, H4C5, H4C8, H4C9, HAND2, HCK, HCRT, HCRTR1, HDAC11, HES5, HEXB, HFE, HLA-A, HLA-B, HLA-C, HLA-E, HLA-F, HLA-G, HMGCR, HOMER1, HPRT1, HRH1, HTR1A, HTR1F, HTR2A, HTR2C, HTR4, HTR7, HTT, IDH2, IFI35, IFIT2, IFITM1, IFITM2, IFITM3, IFNAR2, IFT122, IFT140, IFT20, IFT52, IFT70A, IFT74, IFT81, IGSF9, ILDR2, ILK, IP6K2, IQUB, IRF2, IRF3, IRF7, IRF9, ISG20, ISL1, ITGA1, ITGA3, ITGA5, ITGA6, ITGAE, ITGAM, ITGAX, ITGB1BP1, ITGB2, ITGB5, ITPKA, JAM3, JPH3, JPH4, KCNB1, KCND2, KCNIP2, KCNJ10, KIAA0319, KISS1R, KLHL1, KLK14, KLK8, KRAS, LAMA2, LGI1, LHX2, LHX8, LIN7A, LIN7B, LIN7C, LINGO2, LPAR1, LRFN4, LRFN5, LRP1, LRP11, LRP8, LRRC24, LRRC4B, LRRK2, LRRN3, LRRTM1, LRRTM2, LRRTM3, LSAMP, LTBP4, LZTS1, MAFG, MAL, MAP2, MAP6, MAPK1, MAPK8IP2, MARCKS, MBD5, MBP, MDK, MED12, MEF2C, MINK1, MIS18BP1, MX1, MX2, MYH9, NAAA, NBN, NCAM1, NCDN, NCOA2, NDRG1, NEDD4, NEGR1, NETO1, NETO2, NEUROD2, NEUROG3, NFATC4, NGEF, NKX2-2, NKX6-1, NKX6-2, NLGN1, NLGN2, NLGN4X, NLGN4Y, NME5, NOS1, NPAS1, NPFFR2, NPHP1, NPTN, NPTX1, NPTX2, NPY, NPY1R, NPY2R, NPY5R, NR2E1, NR4A2, NR4A3, NRCAM, NRP1, NRXN1, NRXN3, NTRK2, NTRK3, NTSR1, NUMBL, OAS3, OCRL, OLFM3, OLIG1, OLIG2, OPA1, OPHN1, OPRK1, OPRL1, OPRM1, OTOF, OXT, P2RY1, PACSIN1, PAK3, PAK4, PALM, PARD3, PAX6, PCDH8, PCDHB11, PCDHB14, PCDHB5, PCLO, PCSK1N, PDE1B, PDE7B, PDLIM5, PDSS1, PDYN, PENK, PER2, PFN2, PGAP1, PIBF1, PIK3CB, PJA2, PLB1, PLCB1, PLK2, PLLP, PLXNA1, PLXNA2, PLXNA3, PLXNA4, PLXNC1, PMP22, POMZP3, PPFIA2, PPFIA3, PPP1R9A, PPP1R9B, PPP3CA, PPP3CB, PRAM1, PRKACA, PRKAR1B, PRKAR2B, PRKCE, PRKCG, PRKCI, PRKG1, PRLHR, PRX, PSMB8, PTEN, PTGER4, PTK2, PTK2B, PTN, PTPN5, PTPRF, PTPRN, PTPRN2, PUM1, PYGO1, PYGO2, RAB11FIP2, RAB21, RAB23, RAB3A, RAB3GAP1, RAP2A, RAPGEF4, RAPSN, RBBP5, RBFOX2, RELN, RERE, RETN, RFX3, RGS14, RIC3, RIMS1, RIMS2, RIMS3, RIMS4, RIN1, RIT2, RNF180, ROPN1L, RPGRIP1L, RPH3A, RSF1, RSPH1, RSPH9, RUVBL1, SARM1, SCN9A, SCYL2, SDC2, SDK1, SEMA3A, SEMA4F, SEMA7A, SERINC5, SERPINE2, SEZ6, SH3TC2, SHANK1, SHANK2, SHANK3, SHC3, SHISA7, SHISA9, SIPA1L1, SIRT2, SIX3, SLC11A2, SLC17A7, SLC1A1, SLC1A4, SLC1A6, SLC30A1, SLC4A10, SLC8A2, SLC9A6, SLIT1, SLIT2, SLITRK2, SLITRK3, SLITRK4, SLITRK5, SLITRK6, SMAP1, SMPD3, SNAP25, SNAP47, SNAP91, SNCA, SNCAIP, SNX19, SORCS1, SORCS3, SOX10, SOX8, SP100, SPA17, SPEF2, SPTBN2, SPTBN4, SRF, SST, SSTR1, SSTR2, SSTR3, SSX2IP, STAT2, STK36, STON2, STX1A, STX1B, STXBP1, SUCLG2, SULF1, SURF1, SYK, SYN1, SYN2, SYNGAP1, SYT1, SYT10, SYT11, SYT14, SYT16, SYT17, SYT4, SYT5, SYT6, SYT7, SYTL5, TAC1, TAC3, TC2N, TCTN1, TCTN2, TERF2IP, TERT, THBS1, THRA, THRB, THY1, TIAM1, TMEM106B, TMEM107, TMEM17, TMEM67, TMOD2, TOPORS, TOR1A, TRH, TRIM56, TRIM9, TTC21B, TTC8, TYK2, UBE2B, UBE2Q1, UBE2V2, UBQLN2, UCHL1, UCN, UNC13A, UNC13C, UQCRH, USP14, VAMP2, VAV3, VDAC1, VGF, VIP, VIPR1, WASL, WDR19, WDR35, WNT2B, WNT7B, XAF1, YWHAG, YWHAH, ZMYND10, ZNF24, ZNF488, ZYX
